Paper: PMC11252513
Source: Rummagene, which extracts columns of genes from supplementary tables. Genes are given as human symbols even where the study used another organism, and not in the table's order.

Column: mmc1.xlsx-Sheet2-Gene
Genes (91): ACTG1 CUL4A PTEN CCND3 MAFB CXCR4 SUZ12 PTPN1 DIS3 RASA2 IRF4 MAX MYC CRBN TRAF3 BRCA2 PSMB5 FAT4 VCAN CARD11 LRP1B FGFR3 CYLD ATM TRAF2 JAK2 TENT5C ZFHX4 PCDH10 FAT1 KRAS EGR1 IKZF3 CCND1 NSD2 MAF PRKD2 CDK4 NRAS PRDM1 CDKN1B SP140 KLHL6 BIRC2 KDM6A CDKN2A CUL4B BIRC3 ALK EML4 KMT2D CDKN2C EGFR FBXW7 KIT STAT3 RB1 FOXO1 ERN1 EP300 H1-4 ROBO2 DNMT3A DDB1 PSMB9 GNAQ AKT1 GFI1 CUX1 IKZF1 JAK1 PIK3CA TP53 SOCS3 MYD88 MDM2 BRAF MKI67 TET2 RUNX1 ROBO1 RIPK1 LTB TNFRSF21 PSMG2 XBP1 RUNX3 NFKB2 FAT3 NR3C1 CSF3R
